Gene lists read by software from the paper's tables and supplementary files (Rummagene). Names were converted to human gene symbols, whatever the organism studied; row order is not kept.

Genes (5): ADRB1, CHRNA5, CHRNE, LYNX1, REN
Column: btac843.nxml--Symbol
Caption: proteins for epilepsy were confirmed to have a direct causal relation with each ADR (**Table 2**)  Top 10 predictive proteins for BradycardiaLYNX1HTR3EHTR3AHTR3BADRB1CHRNECHRNA5CHRNA3RENCYP2D6

Paper: PMC9825773
